Gene lists read by software from the paper's tables and supplementary files (Rummagene). Names were converted to human gene symbols, whatever the organism studied; row order is not kept.

Genes (19): IDH1, ASXL1, JAK2, SRSF2, TET2, KDM6A, ZRSR2, SF3B1, DNMT3A, IDH2, TP53, SETBP1, CUL3, RUNX1, BCOR, PHF6, STAG2, DDX41, U2AF1
Column: 41408_2021_439_MOESM1_ESM.docx-1-Gene
Caption: Between July 20**1**  Supplementary tables

Genes (19): CUL3, DNMT3A, SRSF2, DDX41, ASXL1, ZRSR2, TET2, KDM6A, STAG1, IDH2, RUNX1, IDH1, U2AF1, PHF6, TP53, BCOR, SETBP1, JAK2, SF3B1
Column: 41408_2021_439_MOESM1_ESM.docx-3-Unnamed_0
Caption: Between July 20**1**  Supplementary tables

Paper: PMC7921651
